Paper: PMC11130209
Source: Rummagene, which extracts columns of genes from supplementary tables. Genes are given as human symbols even where the study used another organism, and not in the table's order.

Column: 41416_2024_2679_MOESM5_ESM.xlsx-DE_genes_Metabric_limma__iD-Unnamed_0
Genes (1317): ABCA12 ABCA6 ABCA8 ABCA9 ABCC5 ABHD12B ABHD17C ABI3BP ACACB ACKR1 ACKR3 ACO1 ACOT4 ACOX2 ACP7 ACSL1 ACSL4 ACSL5 ACSS2 ACTG2 ADAM15 ADAM8 ADAMDEC1 ADAMTS1 ADAMTS5 ADCY3 ADCY4 ADGRA3 ADGRF5 ADH1A ADH1B ADH1C ADHFE1 ADIPOQ ADIRF ADM ADORA2A ADRB2 AFF4 AGPAT2 AGR2 AGR3 AIM2 AK4 AKAP12 AKAP5 AKR1B10 AKR1C2 AKR1C3 AKR1C4 AKT1 ALCAM ALDH1A1 ALDH1A2 ALDH1A3 ALDH1L1 ALDH2 ALDH3B2 ALDOC ALG8 ALKAL2 ALPL AMT ANG ANGPT1 ANGPTL2 ANGPTL4 ANKDD1A ANKRD22 ANKRD29 ANKRD30A ANKRD30B ANKRD35 ANO6 ANTXR2 ANXA1 ANXA9 APCDD1 APCDD1L APLP1 APOC1 APOD APOLD1 AQP1 AQP7 ARAP3 ARHGAP20 ARHGAP21 ARHGAP39 ARHGEF6 ARID5B ARL16 ARL6IP6 ARMCX1 ARNT2 ARRB1 ART3 ASCL1 ASCL2 ASF1B ASPHD1 ASPM ASPRV1 ATAD1 ATF3 ATP1A2 ATP2A3 ATP6V0E1 ATP6V1B2 ATP6V1G2 ATP7B AURKA B4GALT3 BBOX1 BCAR3 BCAS4 BCL2 BCL6 BEX3 BGN BHMT2 BIN1 BLMH BLOC1S6 BLZF1 BMP4 BMPR1B BNIPL BOLA2 BOLA2B BPIFB1 BRINP2 BRINP3 BRK1 BSN BTG1 BTNL9 C11orf96 C14orf180 C19orf33 C1QTNF6 C2CD4B C4B C9orf152 CA12 CA4 CABP4 CACHD1 CACNG1 CALB2 CALD1 CALY CAMKV CAPN11 CAPN13 CAPN8 CAPN9 CAPS CAPSL CASD1 CASP1 CASP4 CAT CATSPER2 CAV1 CAV2 CAVIN1 CAVIN2 CBLN2 CBX6 CCBE1 CCDC117 CCDC15 CCDC167 CCDC178 CCDC74A CCDC85A CCL15 CCL19 CCL2 CCL21 CCL28 CCL8 CCN1 CCN2 CCN4 CCN5 CCNB1 CCNB2 CCND2 CCNDBP1 CCNE1 CCNL1 CCNO CCNP CCR7 CCT7 CD163L1 CD19 CD1A CD1E CD2 CD209 CD247 CD248 CD300LG CD302 CD34 CD36 CD38 CD3D CD3G CD46 CD47 CD55 CD59 CD7 CD79B CDC20 CDC45 CDCA3 CDCA5 CDH1 CDH5 CDK1 CDKN1C CDKN2C CDKN3 CDO1 CDS1 CDSN CDT1 CEACAM6 CEBPA CEMIP CENPF CENPM CEP15 CEP19 CERS6 CES1 CFAP74 CFB CFD CGA CHD9 CHGA CHMP5 CHRNA5 CHST8 CIDEA CIDEC CKAP2L CKMT1B CKS2 CLCA2 CLDN11 CLDN5 CLDN8 CLDND2 CLEC3A CLEC3B CLEC5A CLGN CLIC3 CLIP4 CLMP CLNS1A CMTM7 CNIH1 CNIH2 CNN1 CNTFR CNTNAP2 COA8 COBLL1 COL10A1 COL11A1 COL17A1 COL1A1 COL2A1 COL5A2 COL6A6 COL7A1 COL8A1 COLEC12 COMMD6 COMP CORO1B CORO6 COX19 COX7A1 COX7B2 COXFA4L3 CPA3 CPA6 CPD CPED1 CPXM2 CRABP2 CRB3 CREB1 CREB3L4 CREB5 CRIP1 CRYAB CRYM CSN1S1 CSRNP1 CST1 CST2 CST4 CST5 CST9 CST9L CTHRC1 CTSG CTTN CTXN1 CUEDC1 CX3CL1 CXADR CXCL10 CXCL11 CXCL12 CXCL2 CXCL9 CXCR3 CXCR4 CXCR5 CXXC5 CYB5R5 CYBRD1 CYFIP2 CYP26B1 CYP2B6 CYP4F8 CYP4Z1 CYSLTR1 CYSRT1 CYYR1 DACH1 DAP3 DCBLD2 DCDC1 DCN DCUN1D5 DDX51 DEFB1 DEGS1 DEGS2 DENND2A DENND2D DENND4C DEPP1 DGAT2 DHDDS DHRS3 DHRS7 DISP2 DLC1 DLG2 DLK1 DLX1 DNAJC1 DNAJC12 DOCK11 DOCK4 DPT DPY19L4 DPYSL2 DRD4 DST DTWD2 DTX2 DUSP1 DUSP19 DYNC1I2 DYNC2I2 DYNC2LI1 EBF1 EBF3 ECHDC3 ECM2 ECRG4 EDN2 EEF1A2 EFEMP1 EGFLAM EGFR EGR1 EGR2 EHBP1 EID2B EIF2AK1 ELAPOR1 ELF5 ELP2 EMILIN2 EMP1 EMX1 ENHO ENPP2 ENPP5 ENTPD5 ENTREP1 EPAS1 EPB41L2 EPCAM EPDR1 EPYC ERBB3 ERP27 ERRFI1 ESM1 ESR1 ETFB EXO5 EXOC2 EYA1 EYA2 EZR F12 F7 FABP4 FABP5 FADD FAIM2 FAM107A FAM110A FAM110B FAM110D FAM13A FAM161A FAM171A1 FAM174A FAM174B FAM184A FAM25C FAM89A FAP FAR1 FAT1 FAXDC2 FBLN1 FBLN5 FBP1 FBXL16 FCAR FCMR FCRLA FERMT2 FGD3 FGF2 FGFR3 FGFR4 FHL1 FIG4 FILIP1L FKBP14 FKBP4 FLRT2 FMO2 FOLR1 FOLR2 FOS FOSB FOXA1 FOXA3 FOXC1 FOXD2 FOXK1 FOXM1 FOXN3 FOXO1 FSIP1 FST FSTL1 FUT2 FUT3 FXYD1 FZD4 G0S2 GABARAPL1 GABARAPL2 GABRB3 GABRE GABRP GAD1 GALNT5 GALNT6 GAPT GAS1 GASK1B GATA3 GATA5 GBP5 GCNT3 GDAP1 GDF10 GDF9 GDI1 GFAP GFUS GHR GINS2 GJB2 GLCE GLO1 GLRB GLYAT GNAO1 GNG11 GNG3 GNG4 GNG5 GOLGA8B GOLM1 GOLT1A GP2 GPAM GPBAR1 GPC3 GPD1 GPIHBP1 GPM6A GPM6B GPR160 GPT2 GPX3 GRB14 GRIA2 GRIN1 GRIN2C GRIPAP1 GRK5 GRM4 GSN GSPT2 GSR GSTM5 GSTP1 GYG2 GYPC GZMK H2AC19 H2AC20 H2AC6 H2AX H2BC5 H3-3A H3-3B H3C7 H4C11 H4C8 HACD3 HAS3 HBA2 HBB HBEGF HEBP1 HENMT1 HEPACAM HERPUD1 HES6 HINT1 HJURP HLA-B HLA-DQA1 HLA-DRB1 HMGA1 HMGB3 HNRNPU HOOK1 HOPX HOXA5 HOXB2 HOXB3 HOXB5 HOXC13 HOXC9 HPN HS3ST3A1 HSD17B4 HSD17B7 HSH2D HSPA12A HSPA12B HSPA2 HSPA8 HSPB2 HSPB6 HSPB7 HSPB8 HYKK ICOS IDH2 IFI30 IFI6 IGFBP5 IGFBP6 IGFL2 IGSF21 IGSF3 IGSF5 IGSF9 IL11RA IL23A IL33 IL6 IL6ST IMPA2 INA INAVA INPP5J INSM1 INTS4 IQCN IRF7 IRS2 ISG15 ISM1 ITGB1BP1 ITM2A ITPKA ITPRID2 ITSN1 JAM2 JHY JPH1 JUN KANK1 KCNC2 KCNE4 KCNF1 KCNH1 KCNH6 KCNK3 KCNMB1 KCTD12 KIAA1549 KIF1A KIF20A KIF2C KISS1R KIT KLF11 KLF2 KLF4 KLF6 KLF9 KLHDC9 KLHL29 KLHL35 KLK12 KLK4 KLK5 KLK6 KLK7 KMO KREMEN2 KRT1 KRT10 KRT13 KRT14 KRT15 KRT17 KRT18 KRT19 KRT20 KRT24 KRT5 KRT6B KRT8 KRTDAP LAD1 LAGE3 LAMA4 LAMB3 LAMC1 LAMC2 LAMP2 LAMP3 LAMP5 LARGE1 LASP1 LCE1B LDB2 LDHB LDLR LEF1 LEP LEPR LGALS12 LHFPL6 LHX2 LHX6 LILRB5 LIMS2 LINGO1 LIPE LMO3 LMO4 LMOD3 LMTK3 LOXL4 LPL LRG1 LRP5 LRRC15 LRRC26 LRRC31 LTA LTB LTBP4 LTO1 LVRN LYVE1 MAD2L1 MAFF MAG MAGED2 MAMDC2 MAOA MAP3K20 MAP3K8 MAP6D1 MAPK10 MAPK13 MAPK8IP2 MARCKSL1 MARCO MATN2 MATN3 MB MBNL2 MCMDC2 ME3 MEDAG MEIS3 MELK MEOX1 METTL21A MFAP4 MFAP5 MFGE8 MGAT4A MGLL MGST1 MID1 MIF MIGA1 MLPH MLXIPL MMD MME MMP11 MMP12 MMP3 MMP7 MMRN1 MOAP1 MRAP MRAS MRPS30 MS4A8 MSMB MSRB3 MT1M MT1X MT3 MTA1 MTARC1 MTMR12 MTURN MUC1 MXRA7 MYADM MYB MYC MYCN MYH11 MYLK MYO3B MYOM1 MYT1 NALF1 NANS NAPB NAT1 NAV3 NAXE NCALD NCAM2 NCAPG NCCRP1 NCOA7 NCSTN NDN NDP NDRG2 NDST4 NDUFV1 NEFH NEK2 NELL1 NELL2 NEU4 NFIB NFIL3 NFIX NHERF1 NKX2-2 NKX3-1 NKX3-2 NMB NMNAT3 NMU NNAT NOTCH4 NPEPPS NPIPB3 NRBP2 NREP NRGN NRIP3 NRP1 NSG2 NTNG1 NTRK2 NUSAP1 NXPH1 OAS2 OBP2A ODAD3 OLFML2A OLR1 OPRPN OSBPL6 OSR1 OSTC OVGP1 OVOL2 OXTR P2RY10 PACSIN1 PAFAH1B3 PAK1 PALM PAMR1 PAQR4 PARP1 PARP4 PBK PBX1 PCDH10 PCDH18 PCLAF PCOLCE2 PCP4 PCSK1N PDE3B PDGFD PDGFRA PDGFRL PDK4 PDLIM3 PDZD2 PDZRN4 PELI1 PELI2 PEX2 PFKFB3 PFN2 PGM5 PGRMC1 PHACTR3 PHAX PHLDB1 PI15 PI16 PID1 PIERCE1 PIGF PIGR PIM1 PITPNM1 PITX1 PKDCC PKIB PLA2G10 PLA2G4F PLAAT4 PLAC8 PLAC9 PLAGL1 PLCD4 PLCG2 PLIN1 PLIN2 PLIN4 PLP1 PLPP3 PLPP4 PLSCR4 PLTP PNCK PNKD PNPLA2 POC1A PODXL2 POSTN POTEC POTEF PPARG PPFIA1 PPM1B PPM1K PPME1 PPP1R14A PPP1R15A PPP1R1A PPP1R1B PPP1R3C PPP2R1B PPP2R2C PRAG1 PRAME PRC1 PRG4 PRKACB PRKCB PRLR PRNP PROS1 PRR15L PRRT3 PRSS8 PSCA PSD3 PSMB10 PTCHD1 PTGDS PTGER4 PTGIS PTGR2 PTGS2 PTH1R PTPA PTPN13 PTPRCAP PTPRM PTPRN2 PTS PTTG1 PVALB PVRIG PYCARD PYCR1 PYDC1 RAB17 RAB25 RAB26 RAB30 RACGAP1 RALGDS RALGPS2 RAP1GAP RARRES1 RARRES2 RASA1 RASD1 RASGRP1 RASIP1 RASL11B RASSF10 RASSF7 RBM20 RBM24 RBM4 RBP4 RBP5 RBP7 RBPMS RBPMS2 RCAN1 RDH16 RECK RECQL4 REEP1 REEP6 RELN REPS2 RET RETSAT REXO2 RGCC RGL1 RGMA RGS2 RHBDL1 RHBDL2 RHOBTB3 RHOQ RIPPLY3 RNASE1 RND2 RND3 RNF150 RNF183 RNLS ROBO3 ROCK2 ROPN1 ROPN1B RPA3 RPLP1 RPRD1A RSPO3 RTL6 RTN1 RUNDC3A RUNX1T1 RUSC1 S100A13 S100A16 S100A6 S100A7 S100A7A S100P SAA1 SAA2 SACK1E SACK1H SALL4 SAMD13 SASH1 SBK1 SBSN SCAMP5 SCARA5 SCD SCG3 SCGB3A1 SCGN SCNN1A SCRN1 SCUBE2 SDC1 SDR16C5 SEC14L5 SELENOP SEMA3E SEMA6A SERPINB5 SERPINI1 SEZ6 SEZ6L2 SFRP1 SFT2D1 SGCE SGK1 SH2D4A SH3BGRL2 SH3D19 SH3GL2 SHANK3 SHROOM1 SHROOM4 SIK1 SIRPA SIX1 SIX4 SKAP1 SLAMF6 SLC12A5 SLC16A3 SLC19A3 SLC1A1 SLC25A25 SLC25A4 SLC29A4 SLC2A3 SLC30A2 SLC30A8 SLC35E1 SLC38A1 SLC39A11 SLC40A1 SLC44A4 SLC49A3 SLC50A1 SLC6A4 SLC7A10 SLC7A2 SLC8A2 SLIT3 SLITRK6 SLURP1 SMIM19 SMPDL3A SMYD3 SNAP91 SNCG SNORC SNRNP25 SNU13 SOCS3 SOD3 SORBS1 SORD SOWAHA SOX10 SOX11 SOX2 SP140 SPAG6 SPARCL1 SPATS2L SPDEF SPG21 SPINK4 SPINT2 SPIRE1 SPMAP1 SPOCD1 SPRY1 SPRY2 SPTBN1 SQOR SRARP SRI SRP9 SRPK3 SRPX SSBP2 ST6GALNAC5 STAC2 STARD10 STARD13 STAT1 STAT5A STEAP2 STK32B STMN1 STMN4 STOX2 STX17 STXBP2 SUGCT SULF1 SUSD3 SUSD4 SUZ12 SVEP1 SYCP1 SYF2 SYN1 SYNDIG1 SYNE3 SYP SYPL1 SYT1 SYT13 SYT17 SYT4 SYT9 TACC1 TACC3 TAGLN TAGLN3 TBL1X TBX15 TCEAL1 TCIRG1 TCL1B TDO2 TDP1 TDRD1 TDRD9 TEAD2 TESMIN TF TFAP2A TFAP2B TFF1 TFF3 TFIP11 TFPI TGFB3 TGFBR2 TGFBR3 THAP12 THRSP TIMP2 TIMP3 TIMP4 TJP3 TK1 TLCD3B TM2D2 TM4SF18 TMED3 TMEM100 TMEM132A TMEM134 TMEM145 TMEM14C TMEM150C TMEM151A TMEM17 TMEM243 TMEM37 TMEM38B TMEM45B TMEM47 TMEM54 TMEM64 TMEM9 TMEM97 TMOD1 TMPRSS3 TMPRSS6 TMTC1 TNFRSF21 TNFRSF9 TNFSF15 TNMD TNNT1 TOP2A TP63 TPD52 TPI1 TPPP3 TPSG1 TRARG1 TRIB3 TRIM13 TRIM46 TRIM55 TRIP6 TSHZ2 TSPAN13 TSPAN6 TSPAN7 TSPYL5 TTK TTR TTYH1 TUBB2B TUBB6 TWIST1 TWIST2 TYMP TYMS TYRO3 UBB UBE2C UBE2E3 UBE2T UBQLN4 UGCG UGP2 UNC5A UPK1A USP13 VAMP8 VAV3 VCAN VCX VCX3B VEGFD VGF VGLL3 VIRMA VLDLR VPREB3 VPS25 VRK2 VSTM2A VWF WASF3 WDR72 WDR86 WFDC5 WFDC6 WLS WNK4 WSB1 WWOX XBP1 XRCC2 XTBD1 YBX3 YRDC ZBTB16 ZDHHC8 ZFP36 ZG16B ZIC2 ZMAT3 ZMYND10 ZNF106 ZNF14 ZNF281 ZNF296 ZNF329 ZNF394 ZNF483 ZNF549 ZNF577 ZNF679 ZNF682 ZNF69 ZP2 ZSCAN18 ZWINT
